Paper: PMC8256859
Source: Rummagene, which extracts columns of genes from supplementary tables. Genes are given as human symbols even where the study used another organism, and not in the table's order.

Column: supp_gr.275145.120_Supplemental_Table_S4.xlsx-C_MITF_and_MLX_co-expression-Unnamed_1
Caption: Supplemental Material
Genes (7): MITF, MLX, TFE3, TFEB, TFEC, USF1, USF2
